Paper: PMC9171998
Source: Rummagene, which extracts columns of genes from supplementary tables. Genes are given as human symbols even where the study used another organism, and not in the table's order.

Column: 40364_2022_Article_388.nxml--Target_genes
Caption: related mechanism underlying ESCC progression, and potential roles in tumor diagnosis and treatment (Table **2**)  Function of circRNAs in ESCCITCHTP53PTEN/TGFB2CPEB4/TRIM25CtBP1CDC25AMAPRE2JMJD1C[81][82][83][84]VEGF[87]TXNRD1GSK3βmiR-613PLP2CDK3HMGB1[58]MycCDC6NRIP1[63]AKT3MAGE-A[98][99][100]LAMA1IL-6ZEB1XRCC1TLR4PDX1[109]Rab10[112]GOT1LASP1[115]REV3LTKTL1Wnt3glutaminase (GLS)CPSF6PRKAA1ID1SOX4UQCRC2FZD3
Genes (31): AKT3, CDC25A, CDC6, CDK3, CPSF6, FZD3, GOT1, HMGB1, ID1, IL6, ITCH, JMJD1C, LAMA1, LASP1, MAPRE2, NRIP1, PDX1, PLP2, PRKAA1, PTEN, REV3L, SOX4, TGFB2, TKTL1, TLR4, TP53, TXNRD1, UQCRC2, VEGFA, XRCC1, ZEB1
